Gene lists read by software from the paper's tables and supplementary files (Rummagene). Names were converted to human gene symbols, whatever the organism studied; row order is not kept.

Genes (12): C4A, C2, SUPT20H, TBL1XR1, C12orf57, C7, C5, BBS9, C3, PLAC8, C9, C6
Column: CHEM-32-e71271-s001.pdf-27-C1

Genes (8): C7, C6, C5, C2, C9, C3, C12orf57, C4A
Column: CHEM-32-e71271-s001.pdf-31-Atom; CHEM-32-e71271-s001.pdf-43-Atom; CHEM-32-e71271-s001.pdf-43-Atom_1; CHEM-32-e71271-s001.pdf-212-Atom

Genes (6): C2, C4A, C3, C6, C5, C7
Column: CHEM-32-e71271-s001.pdf-31-Atom_1; CHEM-32-e71271-s001.pdf-33-B

Genes (7): C12orf57, C4A, C5, C6, C7, C2, C3
Column: CHEM-32-e71271-s001.pdf-31-Atom_2

Genes (8): C12orf57, C2, PLAC8, SUPT20H, C4A, C6, C9, BBS9
Column: CHEM-32-e71271-s001.pdf-32-C_1

Genes (5): C5, C3, C4A, C6, C2
Column: CHEM-32-e71271-s001.pdf-33-A; CHEM-32-e71271-s001.pdf-54-Atom; CHEM-32-e71271-s001.pdf-154-C; CHEM-32-e71271-s001.pdf-217-A

Genes (8): C3, BBS9, C9, C4A, C6, C12orf57, C7, C5
Column: CHEM-32-e71271-s001.pdf-33-C

Genes (9): C5, C6, PLAC8, C4A, SUPT20H, C7, C9, C3, C12orf57
Column: CHEM-32-e71271-s001.pdf-33-D

Genes (11): C3, C7, C5, PLAC8, C12orf57, C9, C6, TBL1XR1, C4A, SUPT20H, BBS9
Column: CHEM-32-e71271-s001.pdf-37-Atom

Genes (7): C12orf57, C2, C9, C7, C3, C5, C4A
Column: CHEM-32-e71271-s001.pdf-43-Atom_2

Genes (7): C4A, C9, C3, C5, C6, C12orf57, BBS9
Column: CHEM-32-e71271-s001.pdf-45-C

Genes (10): SUPT20H, C4A, BBS9, C5, C7, POLR3H, C9, C12orf57, C6, PLAC8
Column: CHEM-32-e71271-s001.pdf-45-D

Genes (5): C4A, C12orf57, C6, C9, C5
Column: CHEM-32-e71271-s001.pdf-46-A

Genes (7): C7, C9, SUPT20H, C6, C2, C4A, C12orf57
Column: CHEM-32-e71271-s001.pdf-46-C

Genes (7): C6, BBS9, C4A, SUPT20H, C5, C3, C12orf57
Column: CHEM-32-e71271-s001.pdf-53-Atom

Genes (7): C6, C5, C4A, SUPT20H, C3, C12orf57, C2
Column: CHEM-32-e71271-s001.pdf-54-Atom_1; CHEM-32-e71271-s001.pdf-146-Atom

Genes (6): C9, PLAC8, C2, C3, C7, C6
Column: CHEM-32-e71271-s001.pdf-54-Atom_2; CHEM-32-e71271-s001.pdf-104-C

Genes (5): C12orf57, SUPT20H, C5, C4A, C2
Column: CHEM-32-e71271-s001.pdf-57-B

Genes (7): SUPT20H, C7, C4A, C12orf57, C9, C3, C6
Column: CHEM-32-e71271-s001.pdf-57-D

Genes (10): CKLF, SUPT20H, POLR3H, C3, C9, BBS9, C12orf57, POLR3G, C7, C5
Column: CHEM-32-e71271-s001.pdf-57-D_1

Genes (11): TBL1XR1, SUPT20H, C9, C7, C5, C4A, C12orf57, NUCLEOLIN, BBS9, C6, PLAC8
Column: CHEM-32-e71271-s001.pdf-66-Atom

Genes (8): C6, SUPT20H, C4A, C5, C12orf57, C3, C7, C2
Column: CHEM-32-e71271-s001.pdf-68-Atom_1; CHEM-32-e71271-s001.pdf-103-Atom

Genes (6): C4A, BBS9, C5, C6, C12orf57, SUPT20H
Column: CHEM-32-e71271-s001.pdf-69-Atom_4

Genes (5): C7, C6, C4A, POLR3H, C12orf57
Column: CHEM-32-e71271-s001.pdf-71-Atom_1

Genes (8): TBL1XR1, POLR3G, C5, SUPT20H, CKLF, C2, C3, C6
Column: CHEM-32-e71271-s001.pdf-71-Atom_2

Genes (8): C3, C7, C9, C4A, PLAC8, POLR3G, CKLF, C6
Column: CHEM-32-e71271-s001.pdf-71-Atom_3

Genes (5): C3, C2, SUPT20H, C12orf57, C6
Column: CHEM-32-e71271-s001.pdf-72-C

Genes (8): C3, C5, C2, C9, C4A, PLAC8, C6, C7
Column: CHEM-32-e71271-s001.pdf-72-D; CHEM-32-e71271-s001.pdf-103-Atom_1

Genes (5): C9, BBS9, C5, TBL1XR1, C6
Column: CHEM-32-e71271-s001.pdf-73-D

Genes (14): C2, C6, C4A, BBS9, C12orf57, NUCLEOLIN, CD82, SUPT20H, C9, C7, POLR3F, PLAC8, POLR3H, C3
Column: CHEM-32-e71271-s001.pdf-78-Atom

Genes (14): PLAC8, C2, POLR3F, NUCLEOLIN, C3, SUPT20H, C9, C7, C4A, CD82, BBS9, POLR3G, CKLF, C12orf57
Column: CHEM-32-e71271-s001.pdf-81-Atom

Genes (9): PLAC8, NUCLEOLIN, BBS9, POLR3F, TBL1XR1, POLR3H, C9, C7, C3
Column: CHEM-32-e71271-s001.pdf-83-Atom_2

Genes (8): C4A, CD82, SUPT20H, C2, POLR3H, C9, C7, C6
Column: CHEM-32-e71271-s001.pdf-83-Atom_3

Genes (8): C3, C6, SUPT20H, C9, CKLF, C7, POLR3H, C4A
Column: CHEM-32-e71271-s001.pdf-85-Atom_3

Genes (10): C7, C2, C3, CD82, C9, POLR3F, NUCLEOLIN, C12orf57, BBS9, C4A
Column: CHEM-32-e71271-s001.pdf-85-Atom_4

Genes (8): C3, C5, C9, C2, POLR3F, SUPT20H, POLR3H, CD82
Column: CHEM-32-e71271-s001.pdf-85-Atom_5

Genes (7): NUCLEOLIN, CD82, TBL1XR1, C5, SUPT20H, BBS9, POLR3G
Column: CHEM-32-e71271-s001.pdf-86-Atom_3

Genes (6): C12orf57, CD82, POLR3F, C9, C3, C2
Column: CHEM-32-e71271-s001.pdf-87-A_1

Genes (5): C9, C5, CKLF, C7, C3
Column: CHEM-32-e71271-s001.pdf-87-B_1

Genes (8): C9, C12orf57, PLAC8, C4A, POLR3G, C2, C7, C6
Column: CHEM-32-e71271-s001.pdf-87-C_1

Genes (7): BBS9, POLR3H, C7, NUCLEOLIN, C12orf57, C4A, C6
Column: CHEM-32-e71271-s001.pdf-88-A_1

Genes (7): BBS9, C7, C3, NUCLEOLIN, C12orf57, TBL1XR1, C2
Column: CHEM-32-e71271-s001.pdf-88-D_1

Genes (11): C12orf57, C6, BBS9, PLAC8, C7, C3, C2, C4A, C9, SUPT20H, C5
Column: CHEM-32-e71271-s001.pdf-94-Atom; CHEM-32-e71271-s001.pdf-138-Atom; CHEM-32-e71271-s001.pdf-142-Atom

Genes (5): C7, SUPT20H, C4A, C3, C6
Column: CHEM-32-e71271-s001.pdf-103-Atom_2

Genes (6): C5, C6, C4A, C3, C2, C9
Column: CHEM-32-e71271-s001.pdf-106-A

Genes (7): C3, C4A, C6, C7, C2, C5, POLR3H
Column: CHEM-32-e71271-s001.pdf-106-B

Genes (9): POLR3H, CD82, POLR3F, C7, C3, C2, C5, C6, C4A
Column: CHEM-32-e71271-s001.pdf-106-C

Genes (5): CDK5RAP1, SUPT20H, C3, POLR3E, CDK5RAP2
Column: CHEM-32-e71271-s001.pdf-129-A_1

Genes (6): CDK5RAP2, C12orf57, CD82, CDK5RAP1, SUPT20H, C2
Column: CHEM-32-e71271-s001.pdf-130-C

Genes (9): C9, C5, TBL1XR1, C3, C7, C6, C2, C4A, PLAC8
Column: CHEM-32-e71271-s001.pdf-146-Atom_1

Genes (6): CDK5RAP1, CDK5RAP2, POLR3E, POLR3F, MIEN1, CD82
Column: CHEM-32-e71271-s001.pdf-146-Atom_2

Genes (5): C12orf57, SUPT20H, BBS9, C5, C6
Column: CHEM-32-e71271-s001.pdf-150-Atom_1

Genes (5): C7, C6, C4A, C3, C2
Column: CHEM-32-e71271-s001.pdf-154-A

Genes (5): C12orf57, C5, C2, C3, C4A
Column: CHEM-32-e71271-s001.pdf-154-B

Genes (7): SUPT20H, C7, C4A, C5, C9, C3, C6
Column: CHEM-32-e71271-s001.pdf-154-D

Genes (5): POLR3E, CDK5RAP1, CD82, MIEN1, POLR3F
Column: CHEM-32-e71271-s001.pdf-154-B_1

Genes (6): C9, C3, C6, PLAC8, C7, BBS9
Column: CHEM-32-e71271-s001.pdf-169-Atom_3

Genes (6): C6, SUPT20H, C5, C9, C7, C12orf57
Column: CHEM-32-e71271-s001.pdf-169-Atom_4

Genes (5): C5, C3, SUPT20H, C4A, C12orf57
Column: CHEM-32-e71271-s001.pdf-170-Atom_2

Genes (12): BBS9, C5, POLR3H, C12orf57, C9, NUCLEOLIN, C3, C7, PLAC8, TBL1XR1, C4A, C6
Column: CHEM-32-e71271-s001.pdf-172-D

Genes (8): C12orf57, C6, POLR3H, SUPT20H, C4A, NUCLEOLIN, C5, C9
Column: CHEM-32-e71271-s001.pdf-181-Atom_2

Genes (6): C9, TBL1XR1, C4A, NUCLEOLIN, C6, C5
Column: CHEM-32-e71271-s001.pdf-183-Atom_4

Genes (5): SUPT20H, C9, C12orf57, C6, POLR3H
Column: CHEM-32-e71271-s001.pdf-184-Atom_1

Genes (6): POLR3H, NUCLEOLIN, C9, C6, C3, C5
Column: CHEM-32-e71271-s001.pdf-185-B_1

Genes (6): C5, POLR3H, TBL1XR1, C7, C9, NUCLEOLIN
Column: CHEM-32-e71271-s001.pdf-185-D_1

Genes (6): C6, C7, POLR3H, C5, C9, NUCLEOLIN
Column: CHEM-32-e71271-s001.pdf-186-D

Genes (13): CKLF, BBS9, C4A, CD82, SUPT20H, C9, POLR3F, CNOT11, C7, MIEN1, C12orf57, C6, C3
Column: CHEM-32-e71271-s001.pdf-190-Atom

Genes (10): C5, POLR3H, C6, POLR3F, CD82, C4A, MIEN1, C2, C3, BBS9
Column: CHEM-32-e71271-s001.pdf-192-Atom

Genes (8): C4A, C6, CKLF, C9, C7, C3, C12orf57, SUPT20H
Column: CHEM-32-e71271-s001.pdf-195-Atom_1

Genes (8): CD82, POLR3F, MIEN1, C4A, POLR3H, C5, CNOT11, C3
Column: CHEM-32-e71271-s001.pdf-196-Atom_3

Genes (8): C4A, C6, SUPT20H, C3, MIEN1, BBS9, CD82, POLR3F
Column: CHEM-32-e71271-s001.pdf-196-Atom_4

Genes (5): POLR3F, MIEN1, CNOT11, CD82, C2
Column: CHEM-32-e71271-s001.pdf-198-Unnamed_1

Genes (7): SUPT20H, CD82, TBL1XR1, CNOT11, MIEN1, C12orf57, CKLF
Column: CHEM-32-e71271-s001.pdf-199-C

Genes (5): C2, C4A, C5, C6, POLR3H
Column: CHEM-32-e71271-s001.pdf-200-A

Genes (7): C6, C4A, CKLF, SUPT20H, C12orf57, POLR3G, C3
Column: CHEM-32-e71271-s001.pdf-200-C

Genes (10): C5, C6, C4A, NUCLEOLIN, C7, SUPT20H, C12orf57, C2, C3, CKLF
Column: CHEM-32-e71271-s001.pdf-212-Atom_1

Genes (6): POLR3H, CD82, POLR3F, POLR3E, MIEN1, CKLF
Column: CHEM-32-e71271-s001.pdf-212-Atom_2

Genes (6): CD82, POLR3E, NUCLEOLIN, POLR3H, POLR3F, CKLF
Column: CHEM-32-e71271-s001.pdf-214-Atom_3

Genes (5): CKLF, POLR3H, POLR3F, CD82, MIEN1
Column: CHEM-32-e71271-s001.pdf-214-Atom_4

Genes (11): C4A, BBS9, C6, C3, POLR3E, CD82, NUCLEOLIN, C5, C7, TBL1XR1, CKLF
Column: CHEM-32-e71271-s001.pdf-215-Atom

Genes (10): PLAC8, C4A, CKLF, CD82, POLR3H, POLR3G, C7, BBS9, TBL1XR1, POLR3E
Column: CHEM-32-e71271-s001.pdf-216-D

Genes (7): C3, C7, CKLF, C4A, C6, C5, C2
Column: CHEM-32-e71271-s001.pdf-217-B

Genes (7): POLR3E, C4A, CD82, C6, C3, C7, C5
Column: CHEM-32-e71271-s001.pdf-217-C

Genes (9): C4A, C5, CNOT11, C7, BBS9, C6, NUCLEOLIN, POLR3F, TBL1XR1
Column: CHEM-32-e71271-s001.pdf-217-D

Genes (7): CD82, CNOT11, POLR3E, POLR3F, CKLF, POLR3G, MIEN1
Column: CHEM-32-e71271-s001.pdf-217-A_1

Genes (5): MIEN1, CKLF, POLR3F, NUCLEOLIN, CD82
Column: CHEM-32-e71271-s001.pdf-217-B_1

Genes (5): POLR3E, POLR3F, CD82, MIEN1, POLR3H
Column: CHEM-32-e71271-s001.pdf-217-C_1

Genes (7): POLR3F, POLR3G, CNOT11, CKLF, POLR3H, POLR3E, MIEN1
Column: CHEM-32-e71271-s001.pdf-217-D_1

Paper: PMC13602888
